Source: Rummagene, which extracts columns of genes from supplementary tables. Genes are given as human symbols even where the study used another organism, and not in the table's order.

Genes (13): CYP17A1, CYP19A1, CYP21A2, CYP24A1, CYP26A1, CYP27A1, CYP46A1, CYP51A1, CYP7A1, PPIE, PPIF, PTGIS, TBXAS1
Column: mmc2.xls-Table_S13-Supplementary_Table_13_CYP_gene_families_distribution_in_different_species
Caption: Multimedia component 2

Genes (27): CYP11A1, CYP17A1, CYP1A1, CYP1B1, CYP20A1, CYP21A2, CYP24A1, CYP26A1, CYP26B1, CYP27A1, CYP27B1, CYP2A13, CYP2C8, CYP2D6, CYP2J2, CYP2R1, CYP2U1, CYP2W1, CYP46A1, CYP4B1, CYP4V2, CYP51A1, CYP7A1, CYP7B1, CYP8B1, PTGIS, TBXAS1
Column: mmc2.xls-Table_S14-Unnamed_4
Caption: Multimedia component 2

Genes (32): HOXA1, HOXA10, HOXA11, HOXA13, HOXA2, HOXA3, HOXA4, HOXA5, HOXA6, HOXA7, HOXA9, HOXB1, HOXB13, HOXB2, HOXB3, HOXB4, HOXB5, HOXB6, HOXB8, HOXB9, HOXC10, HOXC13, HOXC4, HOXC5, HOXC6, HOXC9, HOXD1, HOXD10, HOXD11, HOXD13, HOXD3, HOXD4
Column: mmc2.xls-Table_S22-Unnamed_1
Caption: Multimedia component 2

Paper: PMC10213816
